Paper: PMC9252911
Source: Rummagene, which extracts columns of genes from supplementary tables. Genes are given as human symbols even where the study used another organism, and not in the table's order.

Column: 41375_2022_1584_MOESM2_ESM.xlsx-Mutations_214_LR-MDS-Gene
Caption: List of Mutations
Genes (35): ABL1, ASXL1, BCOR, BCORL1, BRAF, CBL, CDKN2A, CEBPA, CUX1, DNMT3A, ETV6, EZH2, GATA2, GNAS, IDH1, IDH2, IKZF1, JAK2, KIT, KRAS, NOTCH1, NPM1, NRAS, PHF6, PTPN11, RUNX1, SETBP1, SF3B1, SMC1A, SRSF2, STAG2, TET2, TP53, U2AF1, ZRSR2
